Paper: PMC7383896
Source: Rummagene, which extracts columns of genes from supplementary tables. Genes are given as human symbols even where the study used another organism, and not in the table's order.

Column: STEM-38-195-s002.docx-1-Gene
Caption: Table S1 List of primary antibodies used for immunohistochemistry. Table S2. List of oligonucleotides  Click here for additional data file
Genes (10): CRX RCVRN RHO NRL OPN1SW OPN1MW GAPDH OPN1LW RBPMS PROX1
